Paper: PMC7408961
Gene lists read by software from the paper's tables and supplementary files (Rummagene). Names were converted to human gene symbols, whatever the organism studied; row order is not kept.

Column: cancers-12-01859.nxml--GEFs_GAPs
Caption: reported in other different NETs from pancreas, lung, thyroid, prostate, and the pituitary gland (**Table 2**)  Expression level changes of Rho GEFs and Rho GAPs in NETsGEFsARHGEF10LARHGEF17FARP1FGD4↗RCC2VAV1VAV3GAPs↘ARHGAP11AARHGAP11BARHGAP18
Genes (10): ARHGAP11A, ARHGAP11B, ARHGAP18, ARHGEF10L, ARHGEF17, FARP1, FGD4, RCC2, VAV1, VAV3
